Paper: PMC11366150
Gene lists read by software from the paper's tables and supplementary files (Rummagene). Names were converted to human gene symbols, whatever the organism studied; row order is not kept.

Column: 12974_2024_Article_3206.nxml-Table_1-Gene
Genes (9): GAPDH, CXCL1, CCL2, CCL5, CXCL10, CCL4, LILRB4, MRC1, CXCL12
